Paper: PMC5448017
Gene lists read by software from the paper's tables and supplementary files (Rummagene). Names were converted to human gene symbols, whatever the organism studied; row order is not kept.

Column: genes-08-00143-s001.xlsx-AnnotatedDMPsPooled-CA1vsCA-UCSC_REFGENE_NAME
Caption: Click here for additional data file
Genes (122): ABCB9, AKT3, ALDOA, AMBRA1, ANP32E, ARHGAP1, AS3MT, ATPAF2, ATXN7, BOLL, BRINP2, C11orf87, C2orf69, C3orf49, CA14, CD46, CDK2AP1, CENPT, CHADL, CHRM4, CHRNA5, CHRNB4, CILP2, CLCN3, CNTN4, COXFA4L2, CTRL, CUL3, CYP26B1, DGKI, DGKZ, DNAJC19, DOC2A, DPEP2, DPYD, DUS2, EDC4, EP300, EPC2, ESRP2, F2, FURIN, FXR1, GATAD2A, GFRA3, GID4, GIGYF2, GPX6, GRM3, HSPE1, IMMP2L, INO80E, ITIH1, ITIH3, ITIH4, KDM4A, KMT5A, L3MBTL2, LRP1, MAN2A1, MOB4, MSL2, MUSTN1, MYO15A, MYO1A, NAB2, NDUFA13, NEK1, NEK4, NGEF, NRN1L, NT5DC2, NUTF2, NXPH4, PBRM1, PHETA2, PITPNM2, PLA2G15, PLCB2, PLCL1, PLEKHO1, PPP1R16B, PPP4C, PRR12, PRRG2, PSKH1, PSMB10, PTPRF, R3HDM2, RANGAP1, RERE, RFTN2, RILPL2, SATB2, SCAND3, SDCCAG8, SF3B1, SLC35G2, SNORC, SRPK2, STAB1, STAC3, STAG1, STIMATE, TAOK2, TBC1D5, TBX6, TLCD3B, TMTC1, TRANK1, TRMT61A, VPS45, VRK2, VSIG2, WBP2NL, YJEFN3, YPEL4, ZDHHC5, ZFYVE21, ZNF408, ZSCAN12, ZSWIM6

Column: genes-08-00143-s001.xlsx-AnnotatedDMPsCON-CA1vsCA3-UCSC_REFGENE_NAME
Caption: Click here for additional data file
Genes (32): ABCB9, AMBRA1, ARHGAP1, ATPAF2, BRINP2, CA14, CDK2AP1, CHADL, CILP2, COXFA4L2, CYP26B1, DGKI, DGKZ, EPC2, GID4, GRM3, IMMP2L, INA, LRP1, MYO15A, NAB2, PITPNM2, PLCL1, PLEKHO1, PPP1R16B, PSKH1, SDCCAG8, SNORC, SRPK2, TMTC1, YPEL4, ZSWIM6
